Gene lists read by software from the paper's tables and supplementary files (Rummagene). Names were converted to human gene symbols, whatever the organism studied; row order is not kept.

Genes (524): ACBD6 ACE2 ACIN1 ACOT9 ACSL4 ACTL6A ACTL6B ACY1 ADGRG1 ADGRG4 ADK ADRA2B ADSL AFF2 AGA AGO1 AGTR2 AIMP1 AKAP17A AKAP4 ALDH18A1 ALDH4A1 ALDH5A1 ALG1 ALG12 ALG13 ALG3 ALG6 ALG8 ANK3 AP4B1 AP4E1 AP4M1 AP4S1 ARFGEF2 ARG1 ARHGAP36 ARHGAP6 ARHGEF4 ARHGEF6 ARHGEF9 ARID1A ARID1B ARID2 ARIH1 ARL14EP ARSF ARX ASB12 ASCC3 ASCL1 ASH1L ASMT ASMTL ASXL1 ATM ATP2B3 ATP7A ATRX ATXN3L AUH AWAT2 BCOR BCORL1 BDP1 BMP15 BRAF BRWD3 BTK C12orf57 CA8 CACNA1F CACNA1G CAMK2A CAMK2G CAP1 CAPN10 CASK CASP2 CC2D1A CC2D2A CCDC22 CCNA2 CCNB3 CCNQ CD99 CDH15 CDK16 CDK8 CDKL5 CEP41 CERT1 CFP CHD2 CHD7 CHL1 CLCN4 CLCN5 CLIC2 CMC4 CNKSR1 CNKSR2 CNTNAP2 COL4A6 COQ5 COQ8A COX10 CPXCR1 CREBBP CRLF2 CSF2RA CSTF2 CTNNB1 CTPS2 CTSD CTTNBP2 CUL4B CUX2 CYP7B1 DCHS2 DCX DDOST DDX3X DDX53 DEAF1 DGKH DHCR7 DHRSX DHX30 DIAPH2 DKC1 DLG1 DLG2 DLG3 DLG4 DMD DNMT3B DOCK11 DPF1 DPF2 DPF3 DYNC1H1 DYRK1A EEF1B2 EHMT1 EIF2S3 ELK1 ELP2 ENOX2 ENTPD1 EP300 ERCC6 ERLIN2 ESX1 EXOSC3 FAAH2 FAM120C FAM47B FGD1 FKBPL FKRP FKTN FLNA FMR1 FOXG1 FOXP1 FRMPD4 FRY FTL GAB3 GABRQ GAD1 GATAD2B GCDH GCH1 GK GLB1 GLRA2 GM2A GON4L GPC3 GPRASP1 GRB14 GRIA1 GRIA2 GRIA3 GRIK2 GRIN2A GRIN2B GSPT2 GTPBP8 H3-4 H4C2 HAUS7 HCCS HDAC4 HEXA HEXB HGSNAT HIVEP2 HRAS HS6ST2 HSD17B10 HSPD1 HUWE1 IDS IDUA IFNAR2 IGSF1 IKBKG IL1RAPL1 IL3RA INPP4A INTS6L IQSEC2 ITGA4 ITIH6 KANK1 KANSL1 KAT6B KCND1 KCNH1 KCNK12 KCNQ3 KDM1A KDM5A KDM5C KDM6B KIF1A KIF26B KIF4A KIF5C KIF7 KIRREL3 KLHL15 KLHL21 KLHL34 KLHL4 KMT2C KRAS L1CAM LAMA1 LAMP2 LARP7 LAS1L LHFPL3 LIMK1 LINS1 LRP1 LRP2 LRRK1 MAGEA11 MAGEB1 MAGEB10 MAGEB2 MAGEC1 MAGEC3 MAGED1 MAGEE2 MAGIX MAGT1 MAN1B1 MAOA MAOB MAP2K1 MAP3K15 MAP7D3 MBD5 MBNL3 MECP2 MED12 MED17 MED23 MEF2C MGAT5B MIB1 MID1 MLC1 MLH1 MLYCD MMAA MMAB MMADHC MORC4 MSL3 MTF1 MTMR1 MTMR8 MXRA5 MYO1D MYO1G MYT1L NDE1 NDST1 NDUFA1 NECAB2 NEU1 NEXMIF NF1 NFIX NHS NKAP NLGN3 NLGN4X NR1I3 NRK NRXN1 NRXN2 NSD1 NSDHL NSUN2 NTM OCRL ODF2L OFD1 OGT OPHN1 OR5M1 OTC OXCT1 P2RY4 PABPC5 PAFAH1B1 PAH PAK3 PARP1 PASD1 PAX6 PBRM1 PC PCDH10 PCDH19 PCNT PECR PEPD PGK1 PGRMC1 PHACTR1 PHF10 PHF8 PHIP PHKA1 PIGN PIK3C3 PIN4 PJA1 PLA2G6 PLCXD1 PNKP POLA1 POLR3A POLR3B PPP2R5D PPT1 PQBP1 PRDX4 PRICKLE3 PRMT9 PROX2 PRRG1 PRRG3 PRRT2 PRSS12 PSMA7 PTCHD1 PTEN PTPN11 PTPN21 PUDP RAB39B RAB3GAP1 RABL6 RAF1 RAI1 RALGDS RAPGEF1 RBM10 RENBP RGN RGS7 RNASET2 RPGR RPS6KA3 RTL9 SATB2 SCAPER SCN2A SCN8A SETBP1 SETD5 SETDB2 SGSH SHANK1 SHANK2 SHANK3 SHOC2 SHOX SHROOM2 SHROOM4 SLC12A6 SLC16A2 SLC25A22 SLC25A53 SLC25A6 SLC26A9 SLC2A1 SLC31A1 SLC6A1 SLC6A17 SLC6A8 SLC9A6 SMARCA2 SMARCA4 SMARCB1 SMARCC1 SMARCC2 SMARCD1 SMARCD2 SMARCD3 SMARCE1 SMC1A SMS SNTG1 SOS1 SOX3 SOX5 SPG11 SPRED1 SPRY3 SPTAN1 SPTLC2 SREBF2 SRGAP3 SRPX2 ST3GAL3 STAB2 STAG1 STARD8 STXBP1 SVBP SYN1 SYNCRIP SYNE1 SYNGAP1 SYP SYT1 SYTL4 SYTL5 TAF1 TAF2 TAF7L TANC2 TAT TBC1D24 TBC1D8B TCF4 TENM1 TEPSIN THAP1 THOC2 TKTL1 TLR8 TMEM132E TMEM135 TMLHE TNKS2 TNPO2 TRAPPC9 TREX2 TRIO TRMT1 TSC1 TSC2 TSC22D3 TSEN2 TSEN34 TSEN54 TSPAN7 TTI2 TUBA1A TUBA8 TUBAL3 TUSC3 UBE3A UBR1 UBR7 UBTF UPF3B USP9X UTP14A VAMP7 VLDLR VPS13B VRK1 WAC WDR11 WDR13 WDR45B WDR62 WNK3 WWC3 XIAP XKRX YY1 ZBTB18 ZBTB40 ZC3H14 ZCCHC12 ZCCHC8 ZDHHC15 ZDHHC9 ZEB2 ZFHX4 ZFX ZFYVE26 ZMYM3 ZMYM6 ZMYND12 ZNF41 ZNF425 ZNF526 ZNF674 ZNF711 ZNF81
Column: HUMU-36-1197-s002.xlsx-Supp_Table_S2-Gene
Caption: Table S2. All rare, coding SNPs and indels identified in this study, including non‐pathogenic variants  Click here for additional data file

Paper: PMC4833192
